Gene lists read by software from the paper's tables and supplementary files (Rummagene). Names were converted to human gene symbols, whatever the organism studied; row order is not kept.

Genes (10): AFP, ANLN, AURKB, CA9, CDK1, CYP3A4, ESR1, NDC80, SFN, UCHL1
Column: Table_2.docx-0-Table_2_Detail_information_of_ten_hub_genes
Caption: as the top 10 hub genes. Detailed information on 10 genes was listed in **Supplementary Table 2**  Click here for additional data file

Genes (226): AFP, AGR2, ANKRD22, ANLN, APLP1, ARHGAP11A, ARL14, ASF1B, AURKB, BIRC5, BIRC7, BUB1, BUB1B, C12orf75, CA9, CAPN6, CCL26, CCNB1, CCNB2, CDC20, CDC25A, CDC25C, CDC45, CDC6, CDCA2, CDCA3, CDCA5, CDCA7, CDCA8, CDH17, CDK1, CDKN3, CDT1, CENPA, CENPF, CENPI, CENPK, CENPM, CEP55, CHAF1B, CKAP2L, CLEC2L, CLIC3, CNDP1, COL11A1, COL2A1, COLEC10, COXFA4L3, CRABP2, CREB3L1, CRHBP, CTAG2, CTNND2, CTSE, CXCL17, CYP1A2, CYP26B1, CYP2A7, CYP3A4, DEFB132, DEPDC1, DEPDC1B, DKK1, DLGAP5, DMBT1, DQX1, DTL, DUSP9, E2F1, E2F2, E2F8, ECT2, EGLN3, ENO2, ESR1, EXO1, FA2H, FABP6, FANCD2, FCN2, FKBP10, FMO1, FOXJ1, FOXM1, FRAS1, G6PD, GINS1, GTSE1, GUCA2A, HAVCR1, HELLS, HJURP, HPD, IBSP, IGF2BP1, IGF2BP3, IGSF1, IQGAP3, ITGA3, ITPR3, KCNH2, KCNJ16, KEL, KIF11, KIF15, KIF18A, KIF18B, KIF20A, KIF23, KIF2C, KIF4A, KIFC1, KLF5, KRT17, KRT19, KRT20, LAMC2, LYPD6B, MAD2L1, MAEL, MCM10, MCM2, MELK, MFAP2, MKI67, MMP1, MMP12, MST1R, MUC1, MUC5B, MYBL2, NCAPG, NCAPH, NDC80, NEIL3, NEK2, NPTX2, NTS, NUF2, OIP5, ORC1, ORC6, PAGE4, PBK, PEG10, PI3, PIF1, PITX1, PKIB, PKMYT1, PKP3, PLBD1, PLEKHB1, PLEKHG4, PLK1, PMAIP1, PNCK, PNMA5, POF1B, PPP1R14D, PPP1R1B, PRAME, PROK1, PRR11, PTTG1, PYCR1, RAB27B, RAD51, RAD51AP1, RAD54L, RBP2, RHOV, RIBC2, RMI2, RRM2, S100A8, S100A9, S100P, SALL4, SFN, SFRP5, SHCBP1, SKA1, SKA3, SLC16A3, SLC1A5, SLC25A47, SLC27A5, SLC2A1, SLC35F2, SLC44A4, SLC4A11, SLFN13, SPC25, SPHK1, SPIB, SPINK4, TACC3, TCF19, TCN1, TFF2, TKTL1, TM4SF20, TMC5, TMPRSS3, TNFAIP6, TNNT1, TOP2A, TPX2, TRIP13, TRNP1, TROAP, TTC36, TTK, TTYH1, TYRO3, UBE2C, UBE2T, UCHL1, UHRF1, VSIG1, WDR62, WDR76, XRCC2, ZPLD1, ZWINT
Column: Table_1.xlsx-Sheet1-Gene_Symbol
Caption: overlapping DEGs ( Figure 5C ). Primary information of 229 DEGs was summarized in **Supplementary Table 1**  Click here for additional data file

Paper: PMC10172511
